Source: Rummagene, which extracts columns of genes from supplementary tables. Genes are given as human symbols even where the study used another organism, and not in the table's order.

Genes (13): MT-ATP6, MT-ATP8, MT-CO1, MT-CO2, MT-CO3, MT-CYB, MT-ND1, MT-ND2, MT-ND3, MT-ND4, MT-ND4L, MT-ND5, MT-ND6
Column: ECE3-15-e71819.nxml-TABLE_2-Region

Paper: PMC12263182
